Paper: PMC13682205
Source: Rummagene, which extracts columns of genes from supplementary tables. Genes are given as human symbols even where the study used another organism, and not in the table's order.

Column: jo6c01838_si_001.pdf-8-Atom_1
Genes (15): C3 POLR3G C6 C12orf57 BBS9 POLR3H CDK5RAP1 NUCLEOLIN CKLF PLAC8 SUPT20H C5 C4A TBL1XR1 C2
